Gene lists read by software from the paper's tables and supplementary files (Rummagene). Names were converted to human gene symbols, whatever the organism studied; row order is not kept.

Genes (5): CDK2 CDK4 CDK6 GAPDH HOXC13
Column: ott-13-1519.nxml--Target_Gene
Caption: levels were calculated using 2−ΔΔCT method.18 The primers of target genes are shown in **Table 2**  Primer Information for Real-Time qPCRENST00000512916HOXC13CyclinD1CDK2CDK4CDK6GAPDH

Paper: PMC7037065
